Paper: PMC5768450
Source: Rummagene, which extracts columns of genes from supplementary tables. Genes are given as human symbols even where the study used another organism, and not in the table's order.

Column: v1.xml-Table_II-Gene
Genes (61): ADAMTSL4 ALPL ALX4 ASXL1 ATR CDC45 COLEC11 CTSK CYP26B1 EFNA4 EFNB1 ERF ESCO2 FAM20C FBN1 FGFR1 FGFR2 FGFR3 FLNA FREM1 GLI3 GNAS GNPTAB GPC3 HUWE1 IDS IDUA IFT122 IFT43 IGF1R IHH IL11RA IRX5 JAG1 KAT6A KMT2D KRAS LMX1B LRP5 MASP1 MEGF8 MSX2 PHEX POR RAB23 RECQL4 RUNX2 SCARF2 SH3PXD2B SKI SPECC1L STAT3 TCF12 TGFBR1 TGFBR2 TMCO1 TWIST1 WDR19 WDR35 ZEB2 ZIC1

Column: v1.xml-Table_III-Gene
Genes (8): ERF FGFR1 IL11RA MEGF8 POR RAB23 SKI TCF12

Column: v1.xml-Table_IV-Gene
Genes (21): ALPL ATR EFNA4 FAM20C FBN1 FLNA HUWE1 IDUA IFT122 IGF1R IRX5 KAT6A KMT2D LRP5 MASP1 RECQL4 SCARF2 SH3PXD2B SPECC1L TGFBR2 ZEB2

Column: v1.xml-Table_V-Gene
Genes (6): ATR EFNA4 ERF MEGF8 SCARF2 TGFBR2
